Paper: PMC7859556
Gene lists read by software from the paper's tables and supplementary files (Rummagene). Names were converted to human gene symbols, whatever the organism studied; row order is not kept.

Column: main.nxml--Receptor
Caption: **Table 1**  Chemokines and chemokine receptors implicated during COVID-19 infectionCCR2CCR1 and CCR5CCR5CCR1, CCR3, CCR5CCR2 and CCR3CCR1, CCR2, CCR3 and CCR5CCR3CCR7CCR6CCR10CXCR2CXCR1, CXCR2CXCR1 and CXCR2CXCR3CXCR4CXCR6?CX3CR1
Genes (11): CCR10, CCR2, CCR3, CCR5, CCR6, CCR7, CX3CR1, CXCR2, CXCR3, CXCR4, CXCR6
